Paper: PMC11821750
Gene lists read by software from the paper's tables and supplementary files (Rummagene). Names were converted to human gene symbols, whatever the organism studied; row order is not kept.

Column: 13577_2025_Article_1182.nxml-Table_2-Gene
Genes (27): HLA-DRA, COL6A3, FCGR1A, SPP1, CD46, ITGAM, CX3CR1, S100B, FTL, COL9A1, HAS1, POMC, HAS3, S100A4, VIM, S100A10, HAS2, CD74, B2M, CD163, PLAU, COL1A2, CD86, COL11A1, CD68, COL2A1, COL6A1
